Paper: PMC13589075
Source: Rummagene, which extracts columns of genes from supplementary tables. Genes are given as human symbols even where the study used another organism, and not in the table's order.

Column: mmc1.docx-1-Gene_Name
Genes (15): AKT1, ALB, CASP3, EGFR, ESR1, GSK3B, HSP90AA1, HSP90AB1, IGF1, IL2, MAPK1, MMP2, MMP9, PPARG, SRC

Column: mmc1.docx-1-Gene_Name_1
Genes (15): ACE, ANXA5, GRB2, IGF1R, JAK2, KDR, KIT, MAPK14, MAPK8, MDM2, PARP1, PGR, PPARA, RHOA, STAT1

Column: mmc1.docx-2-Ligand
Genes (10): AKT1, ALB, CASP3, EGFR, ESR1, HSP90AA1, HSP90AB1, MMP9, PPARG, SRC
